Paper: PMC8289045 (part 2 of 3)
Gene lists read by software from the paper's tables and supplementary files (Rummagene). Names were converted to human gene symbols, whatever the organism studied; row order is not kept.

Column: ppat.1009732.s007.xlsx-Upregulated_DEGs-CFSEneg_vs_CFSEpos_HIVneg_and_HIVpos_common_DEGs
Genes (1800): ABHD12, ABHD5, ABI2, ABI3, ABRACL, ACAA2, ACACA, ACAD9, ACADM, ACAT1, ACAT2, ACBD7, ACKR2, ACLY, ACOT13, ACOT7, ACOT8, ACOT9, ACP1, ACP7, ACSL3, ACSL4, ACTB, ACTL6A, ACTMAP, ACTN4, ACTR10, ACTR3, ACTRT1, ADAM8, ADAP1, ADCY3, ADGRG5, ADH5, ADIPOR1, ADIPOR2, ADISSP, ADK, ADPRH, ADRB2, ADRM1, ADSL, AGBL5, AGK, AGMAT, AGRP, AHCY, AHSA1, AIF1, AIMP2, AIRIM, AJUBA, AKR1A1, AKT1S1, ALDH1B1, ALG3, ALG5, ALG8, ALYREF, ANAPC1, ANAPC10, ANAPC15, ANKRD28, ANKRD35, ANKRD39, ANLN, ANP32A, ANP32B, ANXA2, ANXA5, ANXA6, AP1S1, AP1S2, AP2M1, AP2S1, AP4E1, APEH, APEX2, APH1A, API5, APLP1, APOBEC3B, APOBEC3C, APOBEC3F, APOBEC3G, APOBEC3H, APOC1, APOM, APOO, AQP11, ARF3, ARF4, ARFGAP3, ARG2, ARHGAP1, ARHGAP21, ARHGAP30, ARHGDIA, ARHGDIB, ARHGEF39, ARID3A, ARL5A, ARMC10, ARMC8, ARPC1B, ARPC4, ARPC5, ASCC1, ASF1B, ASPHD2, ASPM, ATAD3A, ATAD5, ATF6, ATF6B, ATG3, ATG7, ATOX1, ATP1A1, ATP1B3, ATP23, ATP5F1A, ATP5F1B, ATP5F1C, ATP5MC3, ATP5MF, ATP5MJ, ATP5PB, ATP5PF, ATP5PO, ATP6V0D1, ATP6V1B2, ATP7B, ATP8B4, ATP9A, ATPAF1, ATXN1, AUNIP, AURKA, AURKAIP1, AURKB, AVEN, B4GALT2, B4GALT5, B9D1, BABAM2, BAG2, BANF1, BARD1, BCAP29, BCAT2, BCCIP, BCL2L12, BCL6B, BCL7B, BDH1, BIRC5, BIVM, BLMH, BLTP3B, BMERB1, BMP1, BMS1, BOLA3, BOP1, BORA, BRCA1, BRI3BP, BRIX1, BSG, BSPRY, BTG3, BUB1, BUB1B, BYSL, BZW1, BZW2, C12orf43, C12orf75, C17orf58, C19orf47, C1GALT1C1L, C1QBP, C1orf74, C2CD4C, C4orf46, C6orf89, C9orf40, C9orf85, CA2, CAAP1, CABYR, CACYBP, CALM2, CALM3, CALML4, CALR, CALU, CAMK1, CAMK2D, CAMKK2, CAMKMT, CAMLG, CANT1, CANX, CAP1, CAPG, CAPN1, CAPNS1, CAPZA2, CAPZB, CARD9, CARHSP1, CASP2, CASP3, CAT, CAVIN3, CBR1, CBR3, CBS, CCDC117, CCDC134, CCDC167, CCDC18, CCDC25, CCDC34, CCDC43, CCDC51, CCDC59, CCDC61, CCDC71, CCL3, CCL3L3, CCL5, CCNA2, CCNB1, CCNB1IP1, CCNB2, CCNE1, CCNF, CCNH, CCR2, CCR4, CCT2, CCT3, CCT8, CCZ1, CD109, CD151, CD1D, CD2, CD244, CD276, CD38, CD3E, CD52, CD55, CD58, CD68, CD70, CD72, CD81, CD82, CD83, CD86, CD9, CD99, CDC123, CDC20, CDC25A, CDC25C, CDC34, CDC42, CDC42BPA, CDC42SE1, CDC45, CDC7, CDCA2, CDCA3, CDCA4, CDCA5, CDCA7, CDCA8, CDK1, CDK2, CDK2AP1, CDK2AP2, CDK4, CDK5, CDK6, CDKN2AIP, CDKN3, CDR2L, CDS2, CDT1, CENPA, CENPB, CENPE, CENPH, CENPI, CENPK, CENPM, CENPN, CENPO, CENPP, CENPU, CENPV, CENPW, CENPX, CEP15, CEP55, CFAP20, CFAP68, CFL1, CGAS, CHAC2, CHAF1A, CHAF1B, CHCHD2, CHCHD3, CHCHD4, CHCHD5, CHCHD6, CHD1L, CHEK1, CHMP4B, CHP1, CHPT1, CIAO2A, CIAO2B, CIDEA, CIITA, CIMAP2, CISD1, CKAP2L, CKAP5, CKS1B, CKS2, CLIC1, CLTA, CLTB, CMAS, CMC1, CMC2, CMPK1, CMTM6, CMTR2, CNIH4, CNN2, CNOT1, CNOT9, CNPY2, COA3, COA7, COCH, COL6A3, COL9A2, COMMD1, COMMD3, COMMD4, COMMD7, COMMD8, COMT, COPB1, COPB2, COPE, COPG2, COPRS, COPS3, COPS5, COPS8, COPZ2, COQ2, COQ3, CORO1A, CORO1C, COX5A, COX6A1, COX7A2L, COX8A, COXFA4, COXFA4L3, CPAP, CPNE9, CPSF3, CRACR2B, CRELD2, CRIPT, CRLS1, CRYBG1, CS, CSF2, CSN1S1, CSNK1A1, CSNK2B, CSRP1, CSRP2, CST7, CSTF2, CTDSPL, CTHRC1, CTNNA1, CTNNAL1, CTPS1, CTSC, CTSD, CTSH, CTSV, CTSZ, CUEDC2, CXCL8, CXCR3, CYB5A, CYB5B, CYB5D2, CYB5R2, CYB5R3, CYBA, CYC1, CYCS, CYFIP1, CYP1B1, CYP51A1, CYSRT1, CYSTM1, DAAM1, DARS2, DAZAP1, DBI, DBN1, DBNL, DCK, DCPS, DCTN3, DCTPP1, DCUN1D5, DDA1, DDX20, DDX21, DDX39A, DDX4, DEF8, DEPDC1B, DERA, DERL2, DESI1, DGUOK, DHCR24, DHCR7, DHFR, DHRS11, DHRS2, DHRS3, DHRS4, DHRS4L2, DHRS7B, DHTKD1, DIAPH3, DLAT, DLD, DLGAP5, DLST, DMAC2, DMAC2L, DMC1, DNAAF10, DNAJA1, DNAJB11, DNAJC13, DNAJC18, DNAJC5, DNAJC7, DNAJC9, DNAL1, DNM1L, DNTTIP1, DOK5, DOLPP1, DPH3, DPH5, DPM1, DPM2, DPP3, DPY19L1, DRAM1, DRG1, DSCC1, DSN1, DSTN, DTD1, DTL, DTYMK, DUSP14, DUSP6, DUT, DYM, DYNC1I2, DYNC2I2, DYNLL1, DYNLT2B, E2F2, E2F7, EBNA1BP2, EBP, ECHS1, ECI2, ECSCR, ECT2, EDARADD, EED, EEF2, EEF2K, EFCAB11, EFCAB5, EFTUD2, EIF2A, EIF2B2, EIF2D, EIF3A, EIF3H, EIF3I, EIF3L, EIF4A3, EIF4E2, EIF4H, EIF5A, EIF6, EIPR1, ELL2, ELMO1, ELOC, ELOVL1, ELOVL6, ELP4, ELP5, ELP6, EMC3, EMC7, EME1, EMP1, EMP3, ENO1, ENOPH1, ENY2, EOGT, EOLA2, EPB41L2, EPOP, EPRS1, ERAL1, ERCC1, ERCC6L, ERH, ERI1, ERICH1, ERO1A, ESPL1, ESYT1, ETF1, ETFA, ETFDH, ETNK1, EXO1, EXOSC2, EXOSC3, EXOSC8, EXOSC9, EZH2, F12, F5, FABP5, FADS1, FAH, FAIM, FAM107B, FAM120AOS, FAM131B, FAM169A, FAM174B, FAM177A1, FAM216A, FANCI, FAR2, FARSA, FASN, FBXO22, FBXO4, FBXO5, FBXW2, FDFT1, FDPS, FEN1, FGFBP2, FGGY, FH, FIBP, FIGNL1, FIRRM, FKBP1A, FKBP3, FLCN, FLG, FLNA, FLOT1, FMN2, FMO5, FNBP1L, FOXM1, FPR1, FRG1, FRRS1, FTH1, FUCA2, FUT7, FUT8, FXR1, FZD6, G3BP1, G6PC3, G6PD, GABPB1, GALK1, GALM, GAPDH, GAR1, GART, GATB, GATD3, GBE1, GCAT, GCH1, GCNT1, GCSH, GDE1, GDI2, GEM, GEMIN6, GFPT1, GGCT, GGH, GINS2, GINS3, GINS4, GIPC1, GIT2, GK, GLA, GLCE, GLDC, GLMP, GLO1, GLRX2, GLRX3, GLRX5, GLUD1, GLYCTK, GMDS, GMNN, GMPS, GNA15, GNAI2, GNAI3, GNE, GNGT2, GNL2, GNLY, GOLIM4, GOSR2, GOT1, GOT2, GPAA1, GPAT3, GPN1, GPN3, GPR132, GPRC5C, GPSM2, GPT2, GPX7, GRHPR, GRK6, GRSF1, GSK3B, GSKIP, GSS, GSTA4, GSTO1, GSTP1, GSTZ1, GTF2A2, GTF2F2, GTF2H3, GTF3A, GTF3C6, GTSF1, GUCD1, GUSB, GYG1, GZMB, H1-5, H2AX, H2AZ1, HACD3, HACL2, HADH, HADHB, HARS1, HASPIN, HAT1, HAUS1, HAUS4, HAUS8, HAVCR2, HAX1, HDAC1, HDGF, HEATR1, HEBP2, HELLS, HEMK2, HES2, HEXB, HIBCH, HIGD1A, HINT2, HIRIP3, HJURP, HMBS, HMGA1, HMGB1, HMGB2, HMGB3, HMGCS1, HMGN1, HMGN2, HMMR, HMOX1, HNRNPA3, HNRNPAB, HNRNPL, HNRNPM, HOMER2, HOPX, HPF1, HPRT1, HROB, HSD11B1, HSD17B10, HSD17B12, HSP90AA1, HSP90B1, HSPA2, HSPA4, HSPA8, HSPB1, HSPD1, HTATIP2, HVCN1, HYAL3, HYLS1, HYOU1, IAH1, IARS1, IARS2, IBTK, ICMT, IDH2, IER3IP1, IFI30, IFNG, IFT52, IGSF9B, IL23R, IL32, ILF2, ILK, IMMT, IMPA1, IMPA2, IMPDH1, IMPDH2, INCENP, INF2, INPP4A, INSIG1, INTS2, IPO11, IPO5, IPO7, IRF2BP1, IRF4, ISOC2, ISY1, ITGAX, ITGB7, ITPA, ITPKA, JADE3, JPT1, KARS1, KATNB1, KCMF1, KCNG1, KCNK1, KCNS1, KCTD15, KCTD18, KCTD5, KDELR2, KDELR3, KDM4D, KHDC1, KHDRBS3, KHSRP, KIF11, KIF14, KIF15, KIF18A, KIF20A, KIF20B, KIF22, KIF23, KIF24, KIF2A, KIF2C, KIF3C, KIF4A, KIFAP3, KIFBP, KIFC1, KLF4, KLHDC10, KNL1, KNSTRN, KPNA2, KPTN, KREMEN2, KRTAP10-2, KXD1, LACTB, LAG3, LAT2, LBR, LCP1, LDHB, LFNG, LGALS1, LIF, LIG3, LITAF, LLGL1, LMNA, LMNB2, LMO4, LRP5, LRPPRC, LRR1, LRRC26, LRRFIP2, LRRN3, LSM1, LSM12, LSM3, LSM4, LSM5, LSP1, LTAP1, LTN1, LXN, LYAR, LYPLA1, LYPLA2, LZIC, MACIR, MACROH2A1, MAD2L1, MAD2L2, MAGOH, MAIP1, MANF, MAP1LC3A, MAP3K20, MAPK12, MAPK13, MAPK3, MAPRE1, MBD2, MBTPS2, MCAT, MCM10, MCM2, MCM3, MCM4, MCM5, MCM6, MCM7, MCTS1, MCUR1, MDH1, MDH2, ME2, MED24, MED31, MELK, METAP1, METAP2, METTL1, METTL5, MFHAS1, MFNG, MGAT2, MGME1, MICALL1, MID1IP1, MIS18A, MIX23, MKI67, MLEC, MLF2, MLH1, MMADHC, MMP28, MMS22L, MNAT1, MND1, MOB1A, MOK, MOSPD3, MPDU1, MPHOSPH6, MPLKIP, MPO, MPP1, MPST, MRAS, MRPL11, MRPL12, MRPL13, MRPL15, MRPL16, MRPL18, MRPL19, MRPL2, MRPL20, MRPL21, MRPL22, MRPL23, MRPL24, MRPL27, MRPL28, MRPL3, MRPL35, MRPL36, MRPL37, MRPL39, MRPL40, MRPL42, MRPL44, MRPL45, MRPL47, MRPL48, MRPL50, MRPL52, MRPL54, MRPL58, MRPL9, MRPS14, MRPS15, MRPS17, MRPS22, MRPS23, MRPS27, MRPS28, MRPS33, MRPS35, MRPS7, MRTO4, MSANTD3, MSH6, MSRB1, MSRB2, MT1E, MT1G, MT2A, MTA3, MTFMT, MTHFD1, MTHFD2, MTMR11, MTREX, MTSS1, MTX1, MTX2, MVK, MYADM, MYB, MYDGF, MYH10, MYL12A, MYL12B, MYL6, MYO19, MYO1C, MYO1G, MYOF, NAA20, NABP2, NAMPT, NANS, NAT14, NCAPD2, NCAPG, NCAPG2, NCAPH, NCR3, NDC80, NDFIP1, NDFIP2, NDUFA12, NDUFA7, NDUFA8, NDUFA9, NDUFAB1, NDUFB2, NDUFB3, NDUFB5, NDUFB6, NDUFB8, NDUFB9, NDUFV1, NDUFV2, NEFH, NEIL3, NEK2, NELFB, NELFE, NET1, NFE2L3, NFIL3, NHERF1, NHP2, NIBAN1, NIBAN2, NIPSNAP1, NIPSNAP3A, NKD2, NKG7, NME1, NME1-NME2, NNT, NOLC1, NOP10, NOP58, NOS3, NPAS3, NPM1, NPM3, NQO1, NRAS, NRBF2, NRM, NRROS, NRSN2, NSDHL, NSL1, NSMCE2, NT5DC2, NTAN1, NTAQ1, NTHL1, NUDT15, NUDT5, NUF2, NUP153, NUP155, NUP160, NUP37, NUP42, NUP54, NUP62, NUSAP1, NUTF2, OCIAD2, ODAPH, ODC1, ODF2, OGDH, OIP5, OR2AT4, ORC1, ORC6, OSBPL10, OSM, OSTC, OSTF1, OXCT1, P4HB, PA2G4, PACSIN3, PAFAH1B3, PAGR1, PAIP2, PAK1IP1, PAPSS1, PAQR4, PARD6A, PARK7, PARPBP, PARVB, PBDC1, PBK, PCBD1, PCCB, PCDHA9, PCGF1, PCK2, PCLAF, PCMT1, PCNA, PCTP, PDCD10, PDCD2, PDCD5, PDCL, PDCL3, PDE6D, PDGFRB, PDHB, PDIA4, PDIA6, PDK3, PDLIM7, PDPK1, PDSS1, PECR, PEDS1, PERP, PEX14, PEX2, PFAS, PFDN1, PFDN4, PFDN6, PFN1, PGAM1, PGAM4, PGAM5, PGD, PGM2, PGRMC1, PHB1, PHB2, PHF19, PHF5A, PHGDH, PHKA1, PHLDA1, PICALM, PIF1, PIGF, PIGO, PIGT, PIK3AP1, PIM1, PIM2, PIMREG, PIP5K1B, PITPNB, PKIA, PKM, PKMYT1, PKN3, PLAUR, PLCG2, PLCXD1, PLD1, PLEKHG3, PLGRKT, PLK1, PLK4, PLOD1, PLP2, PLPP1, PLS3, PLTP, PMAIP1, PMCH, PMF1, PMM2, PMVK, PNP, PNPO, POC1A, POC1B, POGLUT2, POLA2, POLB, POLD2, POLD3, POLDIP2, POLE, POLE2, POLQ, POLR1D, POLR2D, POLR2H, POLR3G, POMP, POP4, POP7, PORCN, POTEF, POU2AF1, PPA1, PPARG, PPIA, PPIB, PPIH, PPIL1, PPM1G, PPP1CA, PPP2CA, PPP2CB, PPP2R3C, PPP4C, PPP6C, PPT1, PPT2, PRADC1, PRC1, PRCC, PRDM1, PRDX1, PRDX2, PRDX3, PRDX4, PRDX5, PRELID1, PRELID3B, PREP, PRF1, PRIM1, PRKAG1, PRKCA, PRMT1, PRMT3, PRPF38A, PRPF4, PRPSAP2, PRR11, PRR13, PRR15L, PRR32, PRR5, PRR7, PRSS23, PRXL2C, PSAT1, PSEN2, PSENEN, PSMA1, PSMA2, PSMA3, PSMA4, PSMA5, PSMA6, PSMB1, PSMB2, PSMB3, PSMB4, PSMB5, PSMB6, PSMB7, PSMB8, PSMC1, PSMC2, PSMC3, PSMC3IP, PSMC6, PSMD1, PSMD11, PSMD14, PSMD4, PSMD7, PSMG1, PSMG2, PTDSS1, PTGR1, PTK6, PTMA, PTMS, PTP4A3, PTPA, PTPN11, PTPN3, PTPN6, PTPN7, PTRHD1, PTTG1, PUDP, PWP1, PXMP2, PYCARD, PYCR1, PYM1, QDPR, R3HDM4, RAB11FIP1, RAB1B, RAB23, RAB2A, RAB31, RAB33A, RAB38, RAB5C, RAB8A, RABEPK, RAC1, RAC2, RAC3, RACGAP1, RAD23A, RAD50, RAD51AP1, RAD51C, RAD54L, RANBP1, RAP2A, RASGEF1B, RASGRP3, RBBP7, RBBP8, RBFOX3, RBM18, RBM42, RBMX, RBX1, RCAN1, RCAN3, RCC1, RCC1L, RCL1, RCN1, RDM1, RDX, RECQL, RECQL4, REEP4, RELL1, RETSAT, REXO2, REXO5, RFC2, RFC3, RFC4, RFC5, RFESD, RFLNB, RFWD3, RFXAP, RGL4, RGS10, RGS19, RHNO1, RHOB, RHOC, RIDA, RILPL2, RMDN1, RMI1, RMI2, RNASEH2A, RNF11, RNF115, RNF121, RNF186, RNF5, RPA2, RPA3, RPE, RPF1, RPF2, RPL26L1, RPL34, RPL39L, RPN1, RPP25, RPS24, RPS6KB2, RPS7, RPTOR, RPUSD1, RPUSD3, RRAS2, RRM1, RRP7A, RRP9, RSL24D1, RTF2, RTN2, RTN3, RTN4, RTN4IP1, RTRAF, RUMY4, RUNX3, RUVBL1, RUVBL2, S100A10, S100A11, S100A4, S100P, S1PR1, SAAL1, SAC3D1, SACK1D, SAMM50, SAMSN1, SAPCD2, SAR1B, SARNP, SBNO1, SCCPDH, SCD, SCN4A, SCO1, SCPEP1, SDC4, SDCBP, SDHAF2, SDHAF4, SDHB, SDHC, SDHD, SEC11C, SEC13, SEC14L1, SEC22C, SEC23B, SEC61G, SEH1L, SELENOS, SEMA6C, SEPHS1, SEPTIN1, SEPTIN11, SERPINB1, SET, SETBP1, SETD4, SF3B3, SF3B4, SFXN2, SGO1, SGO2, SGTA, SH2D2A, SH3BGRL3, SH3GLB1, SHC4, SHCBP1, SHKBP1, SHLD2, SHMT1, SHMT2, SIGMAR1, SIT1, SKA1, SKA2, SKA3, SKIC8, SKP2, SLA2, SLBP, SLC19A1, SLC1A5, SLC20A1, SLC25A10, SLC25A15, SLC25A3, SLC25A40, SLC25A43, SLC25A5, SLC27A2, SLC27A5, SLC29A1, SLC2A10, SLC2A8, SLC33A1, SLC35B1, SLC35B2, SLC35E3, SLC35E4, SLC35F2, SLC35G1, SLC35G2, SLC38A10, SLC38A5, SLC39A3, SLC39A8, SLC43A3, SLC4A2, SLC5A1, SLC7A5, SLCO4A1, SLF1, SLFN11, SLIRP, SLX9, SMAD7, SMARCB1, SMC2, SMC4, SMIM11, SMIM13, SMIM24, SMIM30, SMIM5, SMOX, SMS, SNRNP25, SNRPA, SNRPA1, SNRPB, SNRPB2, SNRPC, SNRPD1, SNRPD2, SNRPE, SNRPF, SNRPG, SNX10, SNX3, SNX8, SOCS2, SOD1, SOX18, SPA17, SPAG1, SPAG7, SPAG9, SPATA24, SPC25, SPCS3, SPDL1, SPIN4, SPTBN1, SPTLC1, SQLE, SQOR, SRC, SRM, SRP19, SRP9, SRPRB, SRSF3, SRXN1, SSBP1, SSR3, STAMBP, STARD8, STC2, STIL, STIP1, STK26, STMN1, STOML2, STRAP, STT3A, STX3, SUB1, SUCLA2, SUMO2, SUMO3, SUOX, SUPT16H, SUPT4H1, SURF4, SUSD1, SUV39H1, SYNCRIP, SYNGR2, TADA2A, TAF1B, TAGLN2, TALDO1, TARBP2, TARS1, TBC1D22A, TBC1D31, TBC1D7, TBCA, TBCE, TCP1, TEAD4, TEDC2, TEFM, TESC, TEX30, TFB1M, TFB2M, TFDP1, TFPT, TFRC, THG1L, THOC3, THOC7, THOP1, TICRR, TIMD4, TIMELESS, TIMM10, TIMM17A, TIMM23, TIMM9, TIPIN, TK1, TKT, TLE5, TLX2, TM7SF2, TM9SF2, TMBIM6, TMC8, TMED2, TMED3, TMED9, TMEM106C, TMEM126A, TMEM126B, TMEM14A, TMEM14B, TMEM14C, TMEM163, TMEM167A, TMEM170A, TMEM184B, TMEM185B, TMEM203, TMEM209, TMEM236, TMEM237, TMEM242, TMEM258, TMEM266, TMEM41A, TMEM97, TMPO, TMSB10, TMX1, TNFRSF12A, TNFRSF1B, TNFRSF4, TNS3, TOMM22, TOMM5, TOMM6, TOP2A, TOR1A, TOR1AIP1, TOR3A, TOR4A, TP53I3, TPD52L2, TPGS2, TPM3, TPM4, TPRKB, TPX2, TRA2B, TRAIP, TRAP1, TRAPPC1, TRIM28, TRIM47, TRIOBP, TRIP13, TRIP6, TRMT5, TROAP, TRPM4, TRUB2, TSEN15, TSG101, TSPAN13, TSPAN4, TSPO, TST, TTC1, TTC27, TTC7A, TTF1, TTK, TTLL12, TTYH2, TUBA1A, TUBA1B, TUBA1C, TUBA3D, TUBB, TUBB3, TUBB4B, TUBB6, TUBB8, TUBG1, TUFM, TXN, TXN2, TXNDC17, TXNDC9, TXNL1, TXNRD1, TYMS, UAP1, UBALD2, UBE2C, UBE2F, UBE2I, UBE2M, UBE2N, UBE2S, UBE2T, UBE2V2, UBE3C, UBL4A, UBR1, UCHL3, UCHL5, UCK2, UHRF1, UNG, UQCC2, UQCRC1, UQCRQ, UROD, USP13, USP21, USP4, USP5, UTP11, UXT, VBP1, VCAN, VCL, VCP, VDAC1, VDR, VIM, VKORC1L1, VPS33A, VRK1, WARS1, WAS, WBP2NL, WDHD1, WDR12, WDR18, WDR4, WEE1, WIPI1, WSCD1, XIAP, XPR1, XRCC5, XRCC6, YARS1, YARS2, YBX1, YBX3, YEATS4, YIF1B, YIPF4, YME1L1, YWHAH, YWHAQ, ZBTB32, ZC2HC1C, ZC3H18, ZC3HAV1, ZCCHC9, ZDHHC12, ZDHHC14, ZG16B, ZMPSTE24, ZNF174, ZNF207, ZNF296, ZNF358, ZNF408, ZNF410, ZNF580, ZNF668, ZNF706, ZNF789, ZNG1B, ZNG1E, ZSWIM3, ZW10, ZWILCH, ZWINT

Column: ppat.1009732.s007.xlsx-Downregulated_DEGs-CFSEneg_vs_CFSEpos_HIVneg_unique_DEGs
Genes (914): AAGAB, AASDH, ABCC10, ABCC2, ABCF1, ABCF3, ABHD10, ACBD4, ACCS, ACCSL, ACKR5, ACP6, ACSF2, ACSL1, ACTN1, ACTR5, ACVR1B, ACVR2A, ADAMTSL2, ADAT1, ADPGK, ADPRS, ADRA1A, AEBP2, AGFG1, AHCTF1, AK9, AKAP7, AKAP9, ALOX12B, ALPK3, ALS2, AMMECR1L, AMN1, AMOTL2, ANKRD16, ANKRD26, ANKRD46, ANO8, AP1G2, APBB1, ARAF, ARFGAP2, ARHGAP33, ARHGAP4, ARID4A, ARIH2, ARL16, ASB13, ASB5, ASB6, ASCC2, ASMTL, ASS1, ATG16L2, ATG9A, ATG9B, ATP13A1, ATP2B1, ATXN2, ATXN7L2, B3GNT4, B4GALT3, BARX2, BATF3, BBC3, BCKDHA, BCL2L14, BCL9, BEND7, BEX1, BICDL2, BLK, BLTP2, BMP4, BOD1, BRAT1, BRD2, BRD9, BTN3A2, BTNL9, C17orf107, C19orf18, C19orf73, C1orf174, C21orf58, C2orf92, C6orf136, CABIN1, CABP4, CACNA1F, CALD1, CALML6, CAMK2G, CATSPERB, CC2D1A, CCDC136, CCDC137, CCDC144A, CCDC82, CCDC91, CCIN, CCL16, CCNT1, CCR6, CD14, CDH26, CDHR1, CDK17, CDK5RAP1, CDKN1C, CDNF, CEL, CELF4, CEP131, CERT1, CGN, CHD7, CHID1, CHN1, CHORDC1, CHRNA9, CIAO1, CIAO3, CLASP1, CLASRP, CLCN6, CLDND2, CLEC12B, CLIC6, CLK3, CLTCL1, CMTM4, CMTR1, CNPPD1, COG5, COLGALT1, COPS7A, COPS7B, COQ10A, COQ6, CPLX1, CRHR1, CRIP2, CTAGE6, CTC1, CTNS, CTSK, CUL7, CWC25, CWF19L1, CXXC1, CXorf65, CYB5R5, CYP24A1, CYP2A7, CYP2D7, CYP3A7, CYP4B1, DAB2, DAG1, DBNDD1, DBT, DCAF16, DCAF5, DCTN4, DCUN1D2, DDB1, DDX31, DDX3Y, DDX46, DDX56, DDX60L, DECR2, DENND11, DENND1C, DENND4B, DGAT1, DGAT2, DGKD, DHDH, DHFR2, DHX16, DHX30, DHX34, DHX8, DHX9, DISC1, DKK2, DLK2, DLL1, DMWD, DNAJA2, DNAJB12, DNLZ, DNMT3A, DOCK3, DOP1A, DRC4, DRD4, DTWD1, DTX2, DUS1L, DUSP26, DYNAP, DYTN, EAF1, EBF4, EDC4, EEF2KMT, EFCAB7, EFEMP1, EFEMP2, EFHC1, EFHC2, EFNA4, EFR3B, EHBP1L1, EHMT2, EIF2B4, ELAVL1, EMC9, EML3, EN1, ENTPD4, ENTPD6, ENTR1, EP400, ERG, ERMARD, ERP27, ESPNL, ESYT2, ETV4, EVA1C, EVI5, FAAH, FAAP100, FAAP20, FABP12, FAM131A, FAM162A, FAM167B, FAM171A1, FAM181A, FAM209B, FAM219B, FAM234A, FAM241B, FAM24A, FAM24B, FAM50A, FAM76A, FAN1, FASTKD4, FBXO42, FCRL3, FETUB, FGF18, FHIP1B, FHL1, FIZ1, FLAD1, FLVCR2, FMNL3, FOXI2, FXR2, FXYD1, FZD7, GAA, GABRR1, GALK2, GALNS, GARIN5A, GATD1, GBGT1, GDF11, GDI1, GDNF, GEMIN4, GGA2, GHDC, GK5, GLE1, GLS2, GLYATL1, GMEB2, GNAL, GNAQ, GNB5, GPC2, GPR146, GPR35, GPS1, GPX2, GRAMD1A, GRIN3B, GTF2IRD2B, GTPBP10, GTPBP3, GUCA1B, GXYLT1, GYS2, H1-8, H3C4, H3C6, H4C16, H4C7, HACL1, HAUS5, HCN3, HDAC6, HEG1, HELB, HEMGN, HEMK1, HERC2, HERC5, HERC6, HEXIM1, HHAT, HIRA, HLCS, HOOK1, HOXB3, HPCAL4, HSBP1, HSCB, HSD11B1L, HSDL2, HSPA12A, HSPA1L, HTR2C, IDNK, IFI44, IFIT1, IFIT2, IFIT3, IFITM3, IFRD1, IFT122, IFT140, IGFBP2, IGFBP3, IL13RA1, IL20, IL36RN, ILF3, INO80E, INPP5K, INPPL1, INTS1, INTS15, INTS8, IQCF2, IRF7, IRS2, ISX, ITGA3, ITIH4, ITPKC, ITPR3, JAG2, JMJD8, JPH3, JPT2, KAT2A, KCNK12, KCNMA1, KCTD13, KERA, KIF5C, KIRREL1, KISS1R, KLHL29, KLHL36, KLHL8, KLHL9, KLKB1, KMT2A, KMT2B, KMT5B, KNDC1, KPNA4, KPNA5, KRABD3, KRABD4, KRT72, KRTAP1-5, KRTAP22-1, KRTAP3-2, KRTAP4-7, KRTCAP3, LARP1, LARP4, LAS1L, LCP2, LDHA, LEAP2, LEMD2, LIG4, LILRA5, LINS1, LMF1, LMF2, LONP1, LPGAT1, LPIN3, LRIT3, LRRC14, LRRC72, LRSAM1, LSS, LTB4R, LTO1, LUZP1, LYRM7, LZTR1, MAFF, MAGEA2B, MAGEL2, MAGOHB, MAMDC4, MAP3K10, MAP3K6, MAP3K8, MAP4K1, MAP4K2, MAP4K5, MAP9, MARK3, MAT2A, MATK, MBLAC1, MC1R, MC4R, MCM8, MED12, MED22, METTL25, METTL26, MEX3B, MFAP4, MIB2, MICAL1, MKKS, MLKL, MMAB, MMS19, MORN1, MS4A6A, MSTO1, MTAP, MTLN, MTMR12, MUS81, MUTYH, MX1, MYBPH, MYCT1, MYO15B, MYO18A, MYO1A, NAA10, NAGPA, NAIP, NAP1L3, NARS1, NBPF3, NCBP2AS2, NCKIPSD, NCLN, NCOR2, NEFM, NEIL2, NEU4, NFKBIA, NFXL1, NGDN, NINL, NKAPL, NKIRAS1, NLE1, NLGN2, NLRP12, NLRP5, NMT1, NOL12, NOL6, NOL9, NOP2, NPHP4, NPRL2, NR1D2, NR2C2AP, NRN1L, NSD1, NSFL1C, NSG1, NUP214, NUP43, OGFOD1, OGFOD2, OR2AE1, OR2B3, OR2T12, OR52J3, OR5D14, OR5K3, OR8B4, ORC3, ORMDL2, OSGIN1, OTUD3, OXTR, P3H1, P3H3, P3H4, PACSIN2, PAF1, PAGE2, PAGE5, PAIP2B, PAOX, PARP10, PARP11, PASK, PAXBP1, PC, PCDH7, PCNX2, PCSK4, PDP2, PDXDC1, PDZD7, PELP1, PER2, PES1, PEX11A, PEX5, PFKP, PFN2, PHC1, PHETA1, PHF2, PHF20, PHKG2, PHLDB1, PHOX2A, PHRF1, PIGL, PIGQ, PIP4K2C, PIWIL2, PKP4, PLCL1, PLEC, PLEKHO1, PLPP5, PLXNA3, PMEPA1, PMPCA, PNISR, PNN, PNPLA6, POFUT3, POLM, POLN, POLR3A, POLRMT, POMC, POMGNT1, POTED, PPA2, PPAN-P2RY11, PPM1A, PPM1F, PPP1R26, PPP2R3B, PPRC1, PRDM5, PRICKLE3, PRKAB2, PRPF8, PSME1, PSTPIP2, PTGES3L-AARSD1, PTOV1, PUS3, PWP2, QRFP, R3HDM2, RAB11A, RAB40C, RAD54L2, RADX, RAF1, RALGAPA1, RANGAP1, RAPGEF1, RARS2, RBCK1, RBM10, RBM22, RCBTB2, RCN3, RDH11, RDH13, RDH16, REG3A, RELL2, REX1BD, REXO1, REXO4, RFPL4B, RGS12, RHBDF2, RHOBTB3, RHOQ, RILPL1, RIPOR1, RLIG1, RNF122, RNF130, RNF135, RNF144A, RNF170, RNF24, ROBO2, RPAP1, RPAP2, RPL32, RPL3L, RPL41, RPS14, RPS29, RPUSD2, RRM2B, RRP1, RSPO3, RTEL1, RTL8A, RUBCN, RXRA, RYR1, S100A9, SAR1A, SAV1, SAYSD1, SCAI, SCAMP1, SCAP, SCMH1, SCYL2, SEC61A2, SELENOH, SELENOO, SELP, SERINC5, SERPINB6, SETD1A, SF3A3, SF3B2, SFTPA2, SGF29, SGK3, SH3GL1, SHFL, SHLD1, SHTN1, SIAH3, SIDT1, SIGLEC6, SIPA1L1, SKP1, SLC11A2, SLC16A10, SLC16A6, SLC22A15, SLC22A23, SLC23A2, SLC23A3, SLC25A28, SLC25A34, SLC25A37, SLC25A45, SLC26A5, SLC26A6, SLC29A2, SLC35E1, SLC35H1, SLC36A4, SLC37A1, SLC39A10, SLC3A2, SLC40A1, SLC4A7, SLC67A2, SLC68A1, SLC9A8, SMARCA4, SMARCD1, SMC1A, SMG5, SMN2, SMPD4, SMPDL3B, SNAPC4, SNRNP70, SNTA1, SNX21, SOCS1, SORBS3, SPART, SPATC1, SPEN, SPIN3, SPINT2, SPINT3, SPON1, SPOUT1, SPPL2B, SPRY1, SPRYD3, SRRD, SRRM1, STARD3, STAT6, STAU2, STEAP3, STOML1, STX16, STX2, SUMF2, SUN3, SUPT3H, SWSAP1, SWT1, SYMPK, SYS1, TAB3, TAF1A, TAF4B, TANC2, TAP2, TAPBP, TAPT1, TARBP1, TBC1D13, TBC1D3B, TBC1D8, TBCD, TBKBP1, TBP, TCEA2, TCF7L2, TCP11, TDG, TDRD7, TEKTIP1, TELO2, TENT4A, TEP1, TEPSIN, TEX46, TGFB3, TGM1, THAP8, THOC1, THUMPD1, TIMM22, TLR5, TMEM131L, TMEM170B, TMEM18, TMEM184C, TMEM220, TMEM268, TMEM39A, TMEM42, TMEM86B, TMOD4, TMPRSS4, TMTC3, TMTC4, TNFAIP3, TNFSF14, TNIP3, TP53I11, TPD52, TPM1, TPRN, TRAF1, TRAPPC10, TRAPPC14, TRIM17, TRIM65, TRIO, TRMT1, TRMT2A, TRMT61A, TRPC1, TSEN54, TSHZ3, TSKU, TSPAN14, TSPAN9, TSPOAP1, TSSC4, TTC12, TTC17, TTLL1, TUBE1, TUBGCP2, TXNDC16, TYK2, UAP1L1, UBE2B, UBE2O, UBE3D, UBN2, UBP1, UBQLN4, UFSP2, UIMC1, UNC13D, UNC45A, UNC93B1, UPB1, UPF2, UQCR10, URB1, URGCP, UROS, USP7, UTP15, VANGL2, VAT1, VPS13B, VPS13D, VPS37C, VPS8, VWA2, WASHC1, WDR24, WDR25, WDR27, WDR3, WDR38, WNT9B, WRN, WWC3, XAB2, XKR5, XPO6, XYLT2, YKT6, YLPM1, YRDC, ZBTB14, ZBTB45, ZBTB9, ZC3H10, ZC3H6, ZCCHC18, ZCCHC3, ZCCHC8, ZCWPW1, ZDHHC11, ZDHHC6, ZDHHC8, ZFP14, ZFP28, ZFP37, ZFP42, ZFP69B, ZFP90, ZFPL1, ZFPM1, ZFTA, ZFYVE19, ZFYVE26, ZNF17, ZNF175, ZNF195, ZNF2, ZNF25, ZNF256, ZNF34, ZNF385A, ZNF440, ZNF444, ZNF473, ZNF507, ZNF514, ZNF598, ZNF607, ZNF620, ZNF658, ZNF692, ZNF74, ZNF746, ZNF75A, ZNF768, ZNF777, ZNF821, ZNF841, ZNRF2, ZRANB1, ZSCAN2, ZSCAN31, ZSCAN32, ZSCAN9, ZXDC

Column: ppat.1009732.s007.xlsx-Downregulated_DEGs-CFSEneg_vs_CFSEpos_HIVpos_unique_DEGs
Genes (1177): ABCA10, ABCG1, ABHD18, ABHD4, ABTB3, ACBD3, ACSS1, ACVR1, ADAM30, ADAMTS20, ADCY6, ADD3, ADGRF4, AGA, AGO1, AGTR2, AHDC1, AHI1, AIRE, AK1, AKIRIN1, AKR1D1, ALKBH4, ALOX5, ALOX5AP, ALPK2, AMBRA1, AMDHD1, AMPD2, ANAPC4, ANGEL1, ANKDD1A, ANKFY1, ANKHD1, ANKRD10, ANKRD13A, ANKRD34B, ANXA11, AP1G1, AP3M2, APOA1, ARAP2, ARFIP1, ARGFX, ARHGAP12, ARHGAP23, ARHGAP24, ARHGAP25, ARHGAP26, ARHGEF11, ARHGEF4, ARID1A, ARID2, ARID5B, ARMC7, ARMCX2, ARPP21, ARRB1, ARRDC1, ASB2, ASB8, ASCL2, ASTN2, ATL1, ATMIN, ATOH7, ATOH8, ATOSB, ATP11C, ATP5MC1, ATP9B, ATRX, ATXN1L, AURKC, AXIN1, AXL, AZI2, B3GALT4, B3GAT1, B9D2, BACH2, BAIAP2, BAIAP3, BBLN, BBS1, BBS12, BBS9, BCAS1, BCAS3, BCAS4, BCAT1, BCDIN3D, BCL11B, BCL2, BCLAF1, BDH2, BECN1, BET1L, BICRA, BIN3, BKGD, BLOC1S3, BLVRB, BMAL1, BOLA1, BRF1, BRF2, BRK1, BRPF3, BTBD16, BTBD19, BTG1, BTLA, C14orf180, C14orf93, C16orf90, C17orf67, C19orf44, C1QTNF12, C1RL, C1orf54, C2orf81, CA11, CABP1, CADM1, CALCA, CALCOCO1, CALHM5, CARNS1, CARS1, CASP4, CASR, CAST, CATSPER2, CATSPERG, CAV1, CBLB, CBLN3, CCDC120, CCDC146, CCDC152, CCDC17, CCDC22, CCDC24, CCDC50, CCDC6, CCDC88C, CCDC92, CCHCR1, CCNDBP1, CCNG2, CCNK, CCNL1, CCNT2, CCR9, CCSER2, CD164, CD200, CD27, CD28, CD44, CD46, CD48, CD5, CD53, CD6, CD63, CD69, CD74, CD79A, CDC14A, CDC42SE2, CDHR3, CDK13, CDK19, CDKL2, CDKN1B, CDR2, CENPC, CEP128, CEP350, CEP44, CEP57, CEP85L, CFAP251, CFAP70, CGA, CGGBP1, CGRRF1, CHD1, CHFR, CHIC1, CHRNE, CHST15, CHST2, CIMAP1B, CIRSR, CLBA1, CLEC4A, CLIC3, CLIP1, CLIP2, CLIP3, CLSTN1, CNOT4, CNOT6L, CNPY4, CNST, COG4, COL4A6, COP1, COX14, CPA4, CPS1, CRBN, CREB3, CREBBP, CREBZF, CREG2, CRYBA4, CRYBB3, CRYL1, CSF1R, CSRNP1, CTAG1B, CTDSP2, CTSA, CTSO, CTTN, CUX1, CXCL13, CXCR4, CXCR6, CYB561, CYP2E1, CYP2U1, CYP4A11, CYP8B1, CYTH1, DACH1, DAPP1, DBR1, DCAF5, DCP2, DCXR, DDIT4L, DEDD2, DEF6, DEFB116, DENND2D, DFFB, DGKG, DICER1, DLGAP4, DNAJB14, DNAJC25, DNAJC27, DNAJC4, DNASE2, DOCK4, DOCK5, DOCK8, DOK2, DPPA3, DRAM2, DRAXIN, DRD3, DTHD1, DTNBP1, DTX3, DUSP18, DUSP2, DYNC2I1, DYNLRB1, DYNLRB2, DYNLT1, E2F1, EAPP, ECM2, EDEM3, EDF1, EDRF1, EEIG1, EFCAB14, EFNB2, EFR3A, EGR2, EGR3, EIF1B, EIF5, ELAPOR1, ELF1, ELOA2, EMID1, EML4, ENKD1, EPAS1, EPHA4, EPHB2, EPHX3, EPS15, ERBB2, ERBIN, ERICH6, ETFBKMT, ETNK2, ETV2, ETV6, ETV7, EVL, F11R, FAIM2, FAM149B1, FAM170B, FAM222B, FAM227B, FAM47A, FAM53B, FAM89B, FAM8A1, FAS, FBXL14, FBXO30, FBXO32, FBXO34, FCHSD1, FEM1C, FGD5, FGF12, FGF2, FGFR1OP2, FHIP2A, FHIT, FIG4, FILIP1L, FKTN, FLOT2, FMC1, FNDC3A, FOXC1, FOXE3, FOXH1, FOXJ3, FOXL2NB, FOXP4, FRMD8, FRS2, FST, FUCA1, FYB1, FZD3, GABRE, GADD45G, GAPT, GBA2, GBP2, GBP4, GBP6, GCC2, GDPD5, GGA1, GGPS1, GGT7, GGTLC1, GID8, GIMAP1, GIMAP4, GIMAP6, GKAP1, GLCCI1, GLG1, GLI4, GLT8D1, GMPR2, GNA13, GNL3L, GNPDA1, GOLGA7, GPAT4, GPATCH1, GPATCH2, GPKOW, GPM6B, GPR141, GPR155, GPR162, GPR183, GPRASP1, GRAMD2B, GRAP, GRAP2, GRK5, GRM1, GRXCR1, GSDMD, GSE1, GSR, GTF2H1, GYPE, H2AC6, H2BC5, H3C1, H4C1, H4C9, HAL, HAPSTR1, HBA2, HBB, HCRT, HCST, HDGFL1, HECA, HECTD4, HERC1, HEYL, HIC2, HIF1A, HIPK4, HLA-C, HLA-DPA1, HLA-DPB1, HLA-E, HLA-F, HLA-G, HMBOX1, HMCES, HNMT, HNRNPC, HNRNPLL, HNRNPUL1, HOXB2, HS2ST1, HSD17B14, HSPA1A, HTRA1, ICAM3, IER5L, IFNAR2, IFT43, IFT88, IGF2BP2, IGFBP4, IGFLR1, IK, IKZF3, IL10RA, IL12RB2, IL16, IL17RA, IL2RB, IL31, IL4R, IL6R, ILRUN, INO80D, INPP1, INPP5A, IPCEF1, IQGAP2, IQSEC1, IRAK4, IRF1, IRF8, ISG20, IST1, ITCH, ITGAL, ITM2A, ITM2B, JARID2, JMJD1C, JUP, KAT2B, KATNIP, KBTBD11, KCNA5, KCNIP3, KCTD17, KCTD2, KCTD4, KDM5A, KDM5B, KIAA0232, KIAA0753, KIAA1217, KIAA1671, KLF6, KLF9, KLHL28, KLK12, KLRB1, KLRG2, KMT2C, KRABD2, KRI1, KRIT1, KRT38, KRT76, KRT78, KRTAP10-12, KRTAP11-1, KRTAP5-8, L3MBTL1, LAMP1, LAX1, LBH, LCE1E, LCK, LCN1, LCN12, LCN6, LCN9, LDB1, LEMD1, LEMD3, LEPROT, LETMD1, LGMN, LHCGR, LHFPL2, LILRB3, LIME1, LIN37, LMAN2L, LMBR1, LONRF1, LPAR5, LPO, LPP, LRATD2, LRCH1, LRFN1, LRP3, LRPAP1, LRRC1, LRRC23, LRRC47, LRRC8D, LRTM1, LTB, LTBP3, MACF1, MAF, MAFG, MAGEE1, MAL, MAN2A2, MAP1LC3B, MAP2, MAP3K1, MAP3K4, MAP3K7, MAP4K4, MAPK10, MAPK15, MARCHF2, MARCHF7, MARK2, MAST4, MAT2B, MATR3, MAX, MBNL1, MBNL2, MCL1, MCRIP1, MCTP1, MCTP2, MDK, MEAF6, MEAK7, MED15, MED21, MED23, MED9, MEOX1, METTL23, MFAP2, MGA, MGAT3, MGAT4B, MGST3, MICA, MICU3, MIDEAS, MIEF2, MIER1, MIS18BP1, MME, MMGT1, MMP1, MMP11, MON2, MRFAP1, MS4A8, MSC, MSMP, MSS51, MT1X, MTF1, MTIF3, MTMR9, MTPAP, MTRF1, MUC20, MUCL1, MVP, MXD1, MXD4, MXI1, MYO5A, MYO6, MYT1, N4BP2L1, NAA16, NAA40, NAB1, NAGS, NAP1L4, NBDY, NBPF10, NBPF14, NCDN, NCKAP1L, NCOA3, NDRG1, NDUFA3, NDUFA5, NECAP2, NEK11, NEK3, NFIX, NIPAL1, NKAIN2, NKX6-1, NKX6-2, NLK, NLRP3, NLRP6, NMB, NMRK1, NPC1, NPEPPS, NPFF, NR4A2, NRN1, NSD2, NT5C2, NT5C3A, NUCB2, NUCKS1, NUDT18, NUFIP2, NUMB, OCM2, ODF2L, ODF4, OLFML2B, OR10R2, OR2F1, OR4F21, OR4K2, OR51V1, OR52B6, OR52W1, OR5P3, ORC4, ORMDL3, OXLD1, OXNAD1, P2RY10, PADI1, PAN3, PARD3, PARP16, PARP2, PARP4, PAWR, PBX2, PCBP3, PCCA, PCDHGC4, PCF11, PCGF5, PCMTD1, PCMTD2, PDE3B, PDE4B, PDE7B, PDE8B, PDGFD, PDZD4, PFDN5, PFKFB3, PGGHG, PGS1, PHACTR3, PHF12, PHF21A, PHF23, PHTF1, PHYKPL, PIAS3, PID1, PIDD1, PIGA, PIGC, PIGG, PIK3C2B, PIK3CA, PIK3CD, PIK3R1, PIM3, PINK1, PITPNC1, PITPNM1, PJA2, PKNOX1, PLA2G4C, PLA2G6, PLAAT4, PLAC8, PLCD1, PLEK, PLEKHB1, PLEKHG1, PLEKHO2, PLK3, PLPP6, PLXDC2, PLXNB2, PM20D2, PNMA1, PNRC2, POLL, POLR3GL, POU2AF3, POU2F1, POU4F1, POU4F3, PPARA, PPM1B, PPM1M, PPP1CB, PPP1R11, PPP1R16B, PPP1R2, PPP1R3D, PPP4R3A, PRKAB1, PRKCB, PRKCH, PRKCQ, PRR14L, PRRT1, PSAP, PSIP1, PTBP2, PTCH1, PTGER4, PTH2R, PTPN13, PTPRC, PTPRE, PTPRO, PUM1, PURA, PWWP2A, PXDN, PYHIN1, PYROXD2, QSOX1, RAB11FIP2, RAB13, RAB15, RAB22A, RAB3GAP1, RABGAP1, RAI1, RAP1A, RASA3, RASD2, RASGEF1C, RASSF5, RB1CC1, RBBP6, RBL2, RBM11, RBPMS2, RCAN2, RCOR3, REEP3, REEP5, REG1A, REL, RELB, RETREG1, RETREG2, RFX3, RFX8, RGCC, RGS1, RHOH, RHOT1, RIC8B, RIGI, RIMKLB, RIPK1, RIPOR2, RNASE9, RNASEL, RNF111, RNF149, RNF152, RNF166, RNF185, RNF20, RNF213, RNF214, RPEL1, RPL28, RPL7L1, RPLP1, RPRD2, RPS25, RRAGB, RSBN1L, RSPH3, RTBDN, RTKN2, RTL10, RTP4, S100A7, S100PBP, SALL2, SAMD9, SAMHD1, SARAF, SAT1, SBK1, SCAND1, SCML1, SEC14L2, SEC24B, SEC31A, SECISBP2L, SENP7, SEPTIN3, SEPTIN5, SERAC1, SERF2, SERGEF, SERINC1, SERP2, SERPINB3, SERPINE2, SETD2, SF3B1, SFMBT2, SGCE, SGSM1, SGTB, SH2D1A, SH3BGRL, SH3KBP1, SHC1, SHC2, SHF, SHISA3, SIK1, SIN3A, SIPA1, SIRT4, SLAMF6, SLC12A9, SLC16A14, SLC17A1, SLC25A36, SLC31A2, SLC35D2, SLC44A2, SLC5A3, SLC5A4, SLC67A1, SLC6A5, SLC7A10, SLC9A4, SLFN5, SLTM, SLU7, SMCHD1, SMCO4, SMG1, SNAP23, SNW1, SNX17, SNX29, SON, SP140L, SPG11, SPN, SPNS2, SPNS3, SPOCK2, SPOPL, SPRED2, SPSB2, SPTAN1, SPTBN4, SREK1, SRGAP3, SRSF12, SSH2, ST3GAL5, ST6GAL1, ST6GALNAC3, ST6GALNAC6, STAT3, STAT5A, STK11IP, STK4, STMN3, STPG1, SUN1, SUN2, SUPT5H, SURF1, SUSD3, SYNE2, SYT10, SYT11, SYTL1, TARDBP, TAX1BP1, TBC1D10C, TBK1, TBX19, TBX21, TC2N, TCEA1, TCEAL3, TCF7, TCHHL1, TCL1B, TEF, TEKT1, TENT2, TENT5C, TERF2IP, TEX29, TF, TFE3, TG, TGFA, TGFBI, TGIF1, TGOLN2, THEMIS, THNSL2, THOC2, THY1, TIAL1, TIMP1, TIMP2, TK2, TLCD5, TLE3, TLE4, TM9SF3, TMA7, TMCC1, TMCC2, TMCO4, TMED4, TMEM116, TMEM131, TMEM167B, TMEM17, TMEM185A, TMEM219, TMEM254, TMEM269, TMEM59, TMEM63A, TMEM87A, TMEM9B, TMOD1, TMOD3, TMT1A, TNFAIP6, TNFRSF10A, TNFRSF8, TNIK, TNIP1, TNPO1, TNRC6C, TNS1, TOGARAM1, TOGARAM2, TOMM7, TOX2, TP53BP2, TPM2, TPP1, TRADD, TRAF2, TRAF3, TRAFD1, TRANK1, TRAPPC11, TRAPPC12, TRAPPC2, TRAPPC6B, TRIB1, TRIL, TRIM2, TRIM32, TRIM33, TRIM4, TRIM5, TRIM64, TRIP12, TRMO, TRNAU1AP, TRPA1, TRPV1, TRPV3, TSC22D1, TSC22D2, TSC22D3, TSEN34, TSHR, TSPAN31, TSPYL5, TSR3, TSSK2, TTC33, TTC39C, TXK, UBA6, UBASH3A, UBD, UBE2R2, UBE2Z, UBE3B, UBE4A, UBL3, UBL5, UBQLN2, UBR2, UBR3, UBTD1, UBXN1, UBXN6, UGT3A2, UNC5CL, USP25, USP3, USP44, USP51, USP9X, UST, UTP25, VAMP3, VAMP4, VCF1, VCPIP1, VHL, VIPAS39, VIPR2, VMO1, VMP1, VPS13A, VPS28, VPS37B, VPS39, VPS9D1, WASF2, WDFY1, WDR13, WDR44, WDR48, WDR81, WDR82, WDR83, WFS1, WIPF1, XPA, XPNPEP2, XPO4, XRN1, XXYLT1, YAF2, YEATS2, YJEFN3, YPEL5, YY1, ZAN, ZAP70, ZBP1, ZBTB26, ZBTB42, ZBTB5, ZC2HC1A, ZC3H12A, ZCCHC7, ZCWPW2, ZDHHC18, ZDHHC7, ZFAND3, ZFAND6, ZFHX2, ZFP36L2, ZFTRAF1, ZHX1, ZIC2, ZKSCAN2, ZMAT2, ZMAT3, ZNF143, ZNF146, ZNF154, ZNF227, ZNF230, ZNF234, ZNF250, ZNF251, ZNF253, ZNF304, ZNF317, ZNF324B, ZNF333, ZNF343, ZNF383, ZNF394, ZNF416, ZNF420, ZNF426, ZNF431, ZNF433, ZNF442, ZNF45, ZNF470, ZNF490, ZNF518B, ZNF524, ZNF532, ZNF543, ZNF551, ZNF569, ZNF574, ZNF585B, ZNF594, ZNF614, ZNF615, ZNF616, ZNF627, ZNF654, ZNF680, ZNF688, ZNF69, ZNF700, ZNF707, ZNF721, ZNF792, ZNF80, ZNF800, ZNF813, ZNF830, ZNF844, ZNF85, ZNF865, ZNFX1, ZSCAN16, ZSCAN22, ZSCAN25, ZSWIM6
